Gene lists read by software from the paper's tables and supplementary files (Rummagene). Names were converted to human gene symbols, whatever the organism studied; row order is not kept.

Genes (36): ERBB3 SLC22A5 PHETA1 GPX1 DDAH2 SUOX PTPN22 GDF11 BSN ZNF165 PRSS16 AIF1 GTF2H4 NKD1 CYP21A2 DDR1 C6orf136 NCR3 ZKSCAN4 BTN3A2 ZSCAN16 ATP6V1G2 VARS2 ZNF300 SH2B3 APOM IL23R POU5F1 RPS26 DCLRE1B TUBB ATG16L1 APEH LSM2 EGFL8 AGER
Column: 41431_2018_176_MOESM11_ESM.xlsx-S2_Table-S2_Table_p_values_for_genes_significantly_associated_with_CD_or_T1D_from_Gamazon_et_al_and_their_p_values_in_this_analysis
Caption: Supplementary Table 2

Genes (47): BRD7 STMN3 TUFM ORMDL3 PLCL1 INPP5E HLA-DOB NPIPB7 ATG16L1 NTN5 NPIPB6 RNASET2 SULT1A2 ICAM5 CCDC116 IL12RB2 SEC16A DOCK7 UBA7 TNFSF15 CARD9 EIF3C CREM MST1R CDC42SE2 CEP43 RASGRP1 SH2B1 IFRD2 ERAP2 ADCY7 ENTR1 RTEL1 SLC22A5 CISD1 FLOT1 FKBPL IL18RAP PDLIM4 SLC34A3 DDR1 GSDMB ETS2 LIME1 IPMK IRGM ACSL6
Column: 41431_2018_176_MOESM12_ESM.xlsx-S3_Table-S3_Table_Predicted_significant_gene_expression_Crohn_s_disease_associations_from_application_of_MetaXcan_to_meta-analysis_summary_statistics
Caption: loci, with results displayed in Fig. 3 and significant associations listed in Supplementary Table **S3**  Supplementary Table 3

Genes (102): TAP2 ORMDL3 GSDMB GABBR1 CTSH ZKSCAN3 H2BC5 SKIC2 HLA-DMA NRM HLA-DRB5 PRSS16 UQCR10 HLA-DPB1 GPSM3 OR2B6 HLA-DQA1 COL11A2 PRRT1 RHOC C4B MICB GTF2H4 HLA-F CLEC16A HLA-DPA1 ITPR3 LY6G5C RNF5 HLA-DQB1 PBX2 C2 PSMB9 ZSCAN31 PRRC2A IER3 SYNGAP1 NOTCH4 HLA-DOA PSORS1C1 ALDH2 FLOT1 BAK1 ATP6V1G2 LY6G5B POLR1H RNF39 CCHCR1 TRIM15 LEMD2 PTEN SUOX TRIM38 SFTA2 RPS26 SLC39A7 VARS2 PTPN22 SMARCE1 H2BC11 POU5F1 C6orf136 H4C9 MICA RING1 HLA-G HLA-B RPS18 TUBB TCF19 ZNF311 HSPA1L CYP21A2 ZNF165 IP6K3 ZFP57 HLA-A RASGRP1 BTN3A3 TRIM26 HLA-DQA2 VWA7 BTN3A2 ATP23 HLA-DRA LST1 ZBTB22 DAXX HLA-DRB1 SLC17A3 HMGN4 C4A PPP1R11 DDR1 RDH16 PGBD1 DHX16 PRKD2 BCAR1 TRIM31 TAPBP H2AC6
Column: 41431_2018_176_MOESM13_ESM.xlsx-S4_Table-S4_Table_Predicted_significant_gene_expression_type_1_diabetes_associations_from_application_of_MetaXcan_to_meta-analysis_summary_statistics
Caption: 4 shows Manhattan plots of these results, with significant associations listed in Supplementary Table **S4**  Supplementary Table 4

Genes (6): PLD2 HLA-DRB1 GTF2H2C HLA-DQB1 TAP2 HLA-DQA1
Column: 41431_2018_Article_176.nxml--Gene
Caption: of expression on phenotype compared to FUSION for 249 unique CD associations and 246 T**1**  Genes showing the three largest differences in MetaXcan z score and FUSION z score for each phenotypeGTF2H2CTAP2PLD2HLA-DQA1HLA-DQB1HLA-DRB1

Paper: PMC6189136
